Paper: PMC7988968
Source: Rummagene, which extracts columns of genes from supplementary tables. Genes are given as human symbols even where the study used another organism, and not in the table's order.

Column: 12872_2021_1960_MOESM10_ESM.xlsx-overlap_GENE-The_overlap_genes_among_the_532_genes_in_the_blue_module_and_1396_targeted_genes_of_the_42_miRNAs
Caption: in the turquoise module and the 532 genes in the blue module (Additional file **10**)  Additional file 10: Table S5. The overlap KEGG Pathways between the 1396 genes targeted by the 42 miRNAs in the turquoise module and the 532 genes in the blue module
Genes (41): KLHL21 DGAT2 MGAM FLCN FLOT1 ADM NDEL1 FPR1 PPP1R15A RNF141 PISD OGFRL1 CRISPLD2 HAPSTR1 SNX27 PDK3 ARSA RNASEL BCL6 RGL2 FRAT1 ELL MPPE1 IFNGR2 TPCN2 LASP1 B4GALT5 MANSC1 SIPA1L2 KIAA0513 SLC7A1 STAT3 SIGLEC9 PPTC7 BCKDK GSK3B DTX3L PLXNC1 FOS ATXN1 MAK

Column: 12872_2021_1960_MOESM7_ESM.xlsx-TableS1-Unnamed_1
Caption: the targeted-gene prediction analysis identified 1396 potential targeted genes for these miRNAs (Additional file **7**)  Additional file 7: Table S2. Predicted target genes of the 42 identified miRNAs in the WGCNA
Genes (1383): APH1A ROBO4 MMP7 NDUFB5 ATXN1 ZNF695 FLOT1 SLX4IP TRMT5 ZNF207 NR3C1 FBXW2 PSD NPR1 KDM4C CHORDC1 ERGIC2 TSPAN15 DVL3 SETD7 ANGPTL3 CSNK2A1 DCAF5 SPIRE1 RPL28 PPP3R1 CSKMT CRIPT TMEM145 UBE2O LRATD1 POLR1G MAPK1IP1L ACTG1 RBM22 TSLIG1 AMPD3 IPCEF1 LIN7C SOD2 ABHD17B GTF3C6 HSPE1-MOB4 PTGR2 WIZ TMPO ATP9A TEX261 CDCP1 CCDC38 NRAS ABCB7 COX6B1 FUT1 BIRC5 TMEM248 MUC20 C3 STX4 NEGR1 ZNF639 IBA57 SLBP ZNF621 RPRD2 RHOA SMARCD1 TMED10 ZWILCH SNRPD3 GNAI3 DNAJC28 ATP11C DNMT3B COQ7 RNASEH2B KCNQ5 PRNP MYCN SYT15 PARP15 LIPC PPP2R2A ANKRD40 ZCCHC9 B4GALT5 H3C2 ACOT2 FGB MROH1 SIGLEC14 SIPA1L2 ZNF584 FCHO2 SECISBP2L TMEM59 FAABTP OCLN BCL2L13 YWHAZ PAFAH1B2 GEMIN4 QSER1 FEM1A ENTPD1 TP53 MEF2D NAA50 CTNND1 ARSA EDC3 CD276 RNF126 NBEA BACH1 PDXK SFRP1 LSM3 PSD4 ERN1 GLUL SLC38A1 CYP4A11 ASCC1 PACS2 SMAD9 FOSL2 TEX22 ANKRD42 FOS VGLL4 ZNF43 AKT1 TNFAIP1 MFAP5 SSH3 H3-3B DNAH9 FRAT1 MED16 DIDO1 UBXN2A UNC13A ARHGDIA ATXN2 SCAF4 TES NEUROD1 ADM AJAP1 UBLCP1 UBE2D1 RBM4B CASP1 ZNF33A CTDNEP1 PITPNC1 PMP22 SOX12 CCDC6 PPM1L AMD1 NCK2 MPPE1 ZNF383 ATG5 RUNX1T1 SPN NUCKS1 KIAA1191 PABIR2 ZDHHC9 AK4 ARGFX ABCF1 FEM1C KALRN SMIM14 HUS1 AHR CASKIN2 G6PC2 IFIT3 SPDL1 RAB3IP ZNF652 CCDC149 ARL8B PTBP2 PTK2 MRI1 QSOX1 CDR2L IMP4 KNL1 MXRA7 PHACTR4 ABCC6 E2F6 TSTD2 LASP1 SLIT1 TTC8 RAP1A NUP210 ARL6IP1 UGGT1 ZNF585B TRAFD1 MOB4 IFNG GAGE1 RAB21 XKR4 CCDC77 MOB3B RRM2 ACADL ARSK GXYLT2 SIRT1 DDX6 HAUS3 SGCD ZNF391 ELL SRP54 TRIM65 BCL6 NPFFR1 CAMLG SLC35E3 SIKE1 ARL5A HASPIN REL PER2 MTF1 ZFHX4 PIGW UBL3 NFAT5 MRPS14 ZNF766 GPIHBP1 CALM3 VASH2 RNF41 FZD5 ZNF550 ZC3H12C EMC8 MBL2 HAPSTR1 TASOR ZNF711 TRMT112 SP140L CNN3 PPP1R15B HLA-B EFNA1 SRD5A1 MDK UQCRQ LPP NPLOC4 MYADM PCDHA6 H2AZ1 GABRG1 DDX52 SYNE2 CLU EPDR1 ATXN3 FKBP1C FBXO45 SNX9 MAP2K3 ZBTB22 ZNF623 PATJ SIX5 TMEM167A PTMA TXNRD1 OCRL LUZP2 SEC31A WDTC1 ATXN1L PPP4R2 LPXN RUFY2 GDF7 LRFN1 NRXN3 EVC PYCARD PAQR7 SAE1 SLC25A19 KPNA4 MTA3 U2AF1L4 COTL1 CDC5L UNC93B1 TRPM7 RPS4X CXCL5 POFUT1 ZNF251 TNRC6A ATP6V0D2 SLC38A7 RNF38 ZNF805 DYNC1H1 ATP1B3 GAS7 ICOSLG YWHAE VPS26B DOT1L KLHL23 HAUS5 BAG5 ZNF681 HOXB13 POLR1E FAM3C STAT3 KIAA0408 DDN ZNF367 ZNF566 ATOH8 SLC30A6 ZSWIM1 ENTPD5 ACTC1 FIGNL1 CA8 ZDHHC15 RPH3AL KRAS LAPTM4A MAPKAPK5 KPNA3 PCGF2 RAB7A SPRY4 KLHDC8A METTL21A TUBB2A POFUT4 DFFA SEC63 SLC19A3 STX7 EXT1 KMT2A PCSK1 SRF SPC25 SIRAL2 SPP1 STEEP1 HSPA13 KIAA0513 TYRO3 ZNF641 DSN1 ACSL4 SMCR8 RFLNB CEP43 TRPV2 ZNF500 STYX RRP36 CNBP DNAJC3 NUP205 PTK6 SCARF1 KCNA6 HACD2 YY1 DDX3X SLC7A1 DHODH QKI SP110 PSMA7 RAI1 DDX19A ZNF587 MRPS30 ZNF790 MBNL2 FDXR MTMR7 ZNF329 TMTC1 DENR ZNF277 GPCPD1 IGF1 MRPL12 SLC35F1 DFFB SPAST MGAM MAPK4 APOL6 UMPS ZC3H12B RECQL LMNB2 CD300LG SHANK3 ICAM1 LDLR COX20 ARL8A SLFN12L BTF3L4 PLEKHG4B TGM2 NR6A1 FOXN3 TRIM44 NHSL2 HDIP1 SLC11A2 BAZ2A NR2F2 CLEC17A PRPF8 TMCO1 EXOSC6 NOTO MIOX LY6E DCAF4L1 BOLA3 NPM3 ACVR2B RPS24 ZNF557 ACBD7 FBXW8 CCNB1 PIP5K1C RNF6 FOXG1 LGALS8 BEST3 ZNF764 WFDC8 SNX16 MYLK4 STAT5A ZNF891 FOLR1 GPR107 RPL14 NRIP3 ZNF674 KRT222 CC2D1A STAG2 SRSF7 PIK3CG KCNK10 UQCR11 CALM2 ZNF638 GUK1 MYBPC1 ALG10B SLC36A2 AP2M1 DTHD1 HDGFL3 ZNF556 EVI5 RDH11 PRKAA1 RAB4A PLEKHM1 SNX27 ARHGEF3 KMT5A FGA MLEC GNAL ITGA3 LRRC15 GOLGA3 IRAK2 CDC42BPA NCOA7 RAB13 HEYL ZNF774 ZNF703 CCL22 CKS1B PTRH2 ZSCAN2 RNF125 NAV2 MIDEAS PRSS21 DDX55 TVP23C GRSF1 FAM163A GRAMD2B PAK2 ATAD5 ZMAT3 FLCN SUMF2 CPE RECK SH3PXD2A GLI2 WT1 NEK9 PRIM1 UBE3A CLDN12 GRK2 CLASP1 BMPR1A UBTF AGO2 TACC1 HEXIM1 DGAT2 CDCA7 FGG C5orf15 GABPB1 ADAMTS17 ANKRD52 CD300LB NDEL1 ZBTB47 STEAP2 HIF3A RNF121 SHOX MICA BACH2 TSR1 TFCP2L1 S100A16 BAZ2B KIF5C L2HGDH CDKAL1 XRCC3 ZNF581 MBD2 PSPC1 ZNF578 F2 TSPAN3 FXYD6 CGNL1 ARHGAP6 ZCRB1 PDE12 FNDC3A ZNF81 TBC1D15 PABPC1 SKI TNPO3 NDUFS5 RASSF9 TRPS1 CYP4A22 EFR3B ZNF224 MYO3A CDKN2AIP SLX4 SRRT GAB1 PLXND1 XPO1 PHF19 FDXACB1 SLC15A1 ZEB1 NR4A3 LHFPL2 USP3 ARID1B RGL2 MAK SOX4 MCF2L2 POPDC1 TGFBR2 PKM TRMT13 C1orf210 ACTR3B FXN ZSCAN22 SP1 DLG5 BTG2 TXNDC16 THAP1 INO80C TRIM42 SOCS5 CDKL2 ANP32E RIF1 TFDP2 ARL10 RNF185 TSLP FZD6 IFNGR2 FZD7 VLDLR KCNC4 DDX11 CASP8 MMP13 WSB1 ADD2 DECR1 RBM38 FSCN1 SEC62 C6orf141 PPP1R10 TMPRSS15 BRPF1 TENT4B EPSTI1 ZNF561 MPLKIP APOBEC3F OPRM1 ZNF726 LLGL1 PTEN TRIM35 POLR3K ACTN4 PRDM1 ARID3B ACSM2B EGF PEA15 MAP7D1 SOAT1 RAB5IF GNE TUBB AS3MT TENT4A LRP10 ESRP1 DTWD2 BLOC1S3 EPHA2 ZNF665 ZNF347 TMEM239 PLA2G4A TCF23 KLF13 LY6G5B HCFC1 ZNF669 SYNJ2 TNFRSF1B KLHL21 AASDHPPT TRMT2B BROX MGMT ZNF101 TTL PANK3 CERS2 ONECUT3 MMS22L NFATC3 FABP4 MALT1 MYO18A HOXB3 DYNC1LI2 PPL SERBP1 OGFRL1 EN2 GPR75 GNL3L SPART SLC44A1 STC2 LRRC47 IRGQ RNMT RGS9BP GPKOW GOLM2 CLN8 NARS1 TMEM158 MATN3 ZNF148 HHIP DCTN6 KIAA1549L FOXRED2 PHACTR2 CLPB KYAT3 KLHL9 LHPP WWTR1 SLC29A1 THBS2 STAT2 RAP2B ULBP3 FBXL18 ZBTB8B USP22 RBMXL1 MRPS27 TXLNA LIN9 ADRB1 MTA1 CDC42BPG SHISA2 VPS26C GTPBP10 EIF4A2 C22orf39 ZNF8 POU2F1 SLC2A5 GLCE PTPDC1 DNMT3A POLQ NHS CREB3L2 CEACAM19 YOD1 TMEM236 HOXB7 SYTL3 RTL8C ETNK1 CYP24A1 H3C15 HOMEZ MEX3D RAC1 CDC14B ADD1 NACC1 ARL4C OTUD7A PDPN NOS1AP TNFSF9 HRAS STRN ABCE1 C1orf174 STX16 PDK3 GDAP2 TPCN2 PSMC4 SYNJ2BP ARMH3 DCUN1D5 MFRP PLEKHA3 SERTAD1 WASF2 RAB8B NOTCH2 CYCS DCAF16 SUMO1 EIF1AD CYP4F11 UBE2D4 DNA2 RSRC1 RREB1 CNTNAP5 PHF10 SERPINB9 NAP1L2 WDR75 MIER3 URM1 MSMO1 PPFIBP1 MAP3K21 ZNF107 AQP6 TGFBR3 LNPEP ATP13A4 VEGFA BZW1 ACACA MTF2 EPHX2 RNF141 CCT5 HHLA2 CNNM4 SLC25A27 PRXL2C POLE3 ZNF76 FZR1 H2AZ2 ZNF460 CDK19 SVIP CRTC1 MC2R ABCA2 GPR173 RAB32 TBCCD1 ITPRIPL1 LIX1L ZNF583 RAB10 SLC60A1 C5AR2 STRADB FYTTD1 RASA4 HMGA2 AMFR PGPEP1 GSK3B GCK HEBP2 ESPL1 ZNF589 GPR63 MN1 KLRC3 REEP4 LNX2 GALNT10 SLC35F5 GDE1 ANG SF3B3 SLAIN2 NOS3 EIF4A3 AMBRA1 ZFP30 TIMCC GNAI1 ZNF256 ATAT1 ZDHHC23 HJURP ATP6V1A HIF1A KIF3A TBC1D13 SLC35A1 ZNF439 CCDC83 PTP4A1 GMDS ZNF738 APEX1 EML6 ZFP14 EMC7 HLA-DQB2 PDIA6 GFPT1 ACADSB COIL FGF19 PLEKHG7 PLEKHB2 LSG1 PLCXD1 NONO AKAP1 DUSP8 FPR1 PURB SMAD5 FAM151B CASTOR2 SCAMP4 KRTAP9-6 ROBO1 CHST12 RPL27A RAP1B GALNT2 DTX3L LSAMP RHBDD1 GSPT1 SHOC2 VTA1 ASB6 CREBRF GINS3 KLHL42 UBE2K SESN3 NUP42 PLEKHA1 RNASEL CD209 CCDC117 MED7 C1QTNF3 RAB14 AIRE HECA NTSR1 EIF2AK2 NUP35 GPT2 SH3RF2 HDGF EXOSC2 MDH2 HSP90B1 CBY3 PPARGC1A MAPK7 PTPRJ TPR AGBL5 ARL2BP TMPRSS12 QDPR AGXT2 LVRN PPHLN1 ITM2C RIMS4 CHMP1B ZNF12 PHAX ACAP2 CREBBP EDEM3 RAP1GAP2 HNRNPA0 CENPN MLLT6 KLLN GPBP1L1 TMEM185B CCND1 PHOX2B GUCD1 ANKFY1 ABHD18 GDI1 PISD PRIM2 NUFIP2 SRRD LIN28B DCTN4 DIAPH1 ZNF699 PLEKHG4 ZNF783 GTF2A1 KPNA6 PDPK1 H3C10 IRAK4 ZBTB10 ZBED3 CRISPLD2 HSBP1 TBC1D19 MAFK CARD6 ABCG2 ZBTB8A PLCD3 ATP11A SLC24A4 SFT2D2 ZNF512B RUBCN MISO1 COX18 SETD5 CLTC ZCCHC8 NFIC MTMR10 NAV1 SPTY2D1 TRAF7 ZBTB20 CPM ALX1 TNRC6B IKZF3 HOOK3 TFAM GPATCH8 GSR ZFAND4 SHISA9 SIGLEC9 ADAM9 USP34 SH3GL1 PIGN TNFRSF13C WDR73 BCKDK OTUD1 NRP2 CFAP97D1 CRY2 CEP104 NXPE3 CREBZF AP1S3 AVPR1A ASB16 PLEKHG2 KLHDC10 HOPX OVOL1 RTL10 GDNF ZBTB7A POP7 FXYD1 VPS8 SRPX2 PLXNC1 MRPS16 WDR82 DSEL MLX ETS1 SLC25A45 ITGB3BP SNRPD1 TPM3 ELL2 EPS8 RPF2 VGLL2 MTPAP KIAA1328 SLC41A2 SLC9A3 NLRC3 FXR1 MRNIP TBXA2R UQCRFS1 PPP1R15A UGT2B17 CEP126 ELF2 ATL2 EMILIN2 ECE1 ELK4 PSAP XKR9 TMEM229B DNAL1 G6PD CSTF1 CAMSAP2 SIK3 ZNF610 CDKN1A CLIP1 MANSC1 SLC35D4 RGMA TBC1D24 RASGRP3 EIF4G3 MEX3A ADD3 RBCK1 TBCK MTCL1 UST TMPRSS4 BOLA1 SETD1B ATL3 MINDY2 WDFY3 ORAI2 COMMD2 CPT1A SLC26A7 IKBKG BAG4 STK17B SMTN KLHL15 PDF GIGYF1 TMED4 SLC9A4 RC3H1 ZNF99 TRIOBP DDI2 SHMT1 SLC7A5 APTX CENPO NMUR1 TIPRL ANGPT4 TOLLIP HOXC6 RFT1 HOXA11 PKN2 DARS2 OTUD5 MZF1 CLDN1 ZFX NLK SAR1A PRKCD TNFAIP8 PAK1IP1 PKIA CDCA3 XBP1 PGAM5 RFC2 MYLIP MED10 ZER1 ARHGAP11A RSU1 RABAC1 ABHD15 TRAF1 ZMYM1 WDR81 ITCH NFIX RPS17 GBF1 TMEM216 NR2F6 SLC25A53 MET SLC35D2 RBM39 MDM2 STX1B RDX BTBD3 ZNF326 OSTM1 TULP3 LCLAT1 RAB36 BTBD9 CAPRIN1 FBXO11 ZBTB34 DENND4B NUS1 H3C13 PITX2 TRIM2 PARP2 INO80D BSDC1 ABCA3 SOCS7 NOM1 PARD6B RICTOR ACTR5 SLC10A6 BTLA BPNT1 TMEM170A MOB3A GIMAP4 SEPHS1 SPINDOC MICOS10 DEPTOR TCERG1 CNEP1R1 NUDT3 CACNG8 CZIB SETBP1 POLR1A LRCH1 C1D TCF3 CAMSAP1 ETFDH MDM4 INCENP ZDHHC5 NFIB GBP4 ATP5MC3 ATM HCAR2 SCNM1 PEG10 NUP85 PMEPA1 TWIST1 NIPBL COL5A1 ARIH1 WNK1 CD4 CNKSR3 FBXO47 LPCAT1 AP3M2 TRABD2A VCAM1 APOA5 MSL2 ETV3 ZNF749 SCYL3 MATR3 GPRIN2 CSDE1 PLCE1 RFWD3 KIF18B RRAS LNPK H3C14 PDP2 PDE7A CCDC80 SGPL1 UGT8 POLR2E CRIM1 GON7 TMBIM6 H2AC11 SLC16A4 FAM13A ZWINT SDC3 KIF1C PPTC7 SYP CSK LAMP3 RAD23B RNF40 MRPL49 SNAPC1 PPEF2 PALM2AKAP2 PNO1 SETD9 DR1 YTHDF1 CCSAP PLCG1 CRCP GJD3 TERF2 PPIL4 KLF3 NBPF11 KIF6 USP35 CDC73 SLC27A1 GSTCD KLHL28 C2CD4A TBC1D1 RALY EXOG POFUT2 DAGLA PLEKHA6 MRE11 SLPI ACTR3C TMEM54 SDHD CPEB4 LIMA1 TRAPPC2 LPIN1 TIAL1 EXOC8 ZNF770 PTPN14 HAX1 AKNA TRUB2 H3C7 YIPF4 AGAP9 CITED4 ZNF124 BBC3 NT5DC3 ZNF562 TAF8 LONRF1 MSH6 NDRG3 DTD2 CLCC1 EIF2S3 PNMA8B ARL5B SSBP2 FKBP1A HNRNPR GNL3 ZNF701 SLC39A9 EIF4EBP2 CCNT1 HSP90AB1 CRKL ZNF607 TFDP1 MGAT4A C8orf33 SHC4
